Gene lists read by software from the paper's tables and supplementary files (Rummagene). Names were converted to human gene symbols, whatever the organism studied; row order is not kept.

Genes (344): CLEC2B, COL1A1, CCL22, EFNA1, CD28, COL4A1, COL9A3, COL10A1, JAM2, TNFRSF8, NRP1, SIRPA, LGR5, EFNA4, HLA-DPA1, VWF, EPHB6, FN1, PLXNB1, ANXA1, F11R, FGFR2, GUCY2C, FGF2, IL13, TBXA2R, ICOSLG, SEMA7A, LGR4, COL6A1, CXCL3, TNFSF10, PDGFRA, XCR1, COL11A1, EPHA4, FLT3, CSF1, NRP2, AXL, MST1, GLP2R, SELL, PDCD1, NTRK1, LRP6, COL6A6, IL6, CCL5, JAG1, EGFR, TGFB2, TNFSF4, XCL1, F10, CD48, MET, TYRO3, TFF1, CCR3, ACKR3, PLG, NCAM1, TNFRSF10C, DLL4, GCG, COL6A2, CRLF2, CXCL2, SEMA3E, FGFR1, CSPG4, TG, EPHB2, CD40, DLL1, DSC2, TNFRSF1A, BDNF, ADGRG5, IGF1, COL6A3, FZD6, COL4A5, POMC, WNT2B, TNFSF9, LGALS9, CXCL10, FGF7, BTC, DPP4, LRP5, COL9A1, COL17A1, ADORA3, TNFSF13, GDF9, COL4A3, CD47, COL4A2, CD6, CCL3, CD200, INSL3, EREG, CCR1, TNFSF11, CD2, ADORA2B, THY1, TNFSF15, COL3A1, CCL11, BTLA, PROS1, CCL3L3, HGF, SEMA4A, CXCL8, GPR37L1, LAMA3, SEMA5A, FLT4, ADRB2, PF4, PLAUR, TIMP1, TGFB1, PLD2, MDK, COL27A1, EFNA3, FCER2, COL13A1, TNFRSF13C, EPHA2, ACKR2, CSF3, ADGRL1, APP, FPR3, EDN2, TFRC, TNFRSF1B, CXCR3, WNT5A, CCL2, CCR10, ICAM2, FPR2, NOTCH2, CCR2, NTSR1, ICAM4, GRIN2D, EDA, GRIN2A, ACE2, TNFRSF10B, CD74, WNT2, TNFRSF6B, PDGFRB, COL12A1, GRN, NOTCH4, PDGFA, NMU, CXCL12, EFNA5, FAM3C, GPR25, ERBB3, MMP2, C5AR1, CD44, FBN1, KDR, ICAM3, CCN6, PLA2G2A, LAIR1, TNFRSF10A, CD40LG, IFNG, VTN, COL8A1, KLRB1, TNFRSF11B, ESAM, PECAM1, PPBP, PTGER3, VCAM1, KIR2DL3, THBS1, CEACAM1, VIP, COL9A2, ADCYAP1, FGF10, CCL8, LAMC1, TNFRSF17, EPOR, COL7A1, COL11A2, NECTIN1, BMP8B, MERTK, COL1A2, C3, COL5A2, COL5A3, TNC, TEK, CD55, CCR6, COL18A1, IGFL2, CD96, EPHB1, WNT1, GLRA2, FFAR2, HLA-A, LAMP1, EPHA3, HLA-C, NRG1, COL28A1, CD99, COL2A1, KIT, COL21A1, COL15A1, TTR, HLA-E, TNFSF14, CD27, ADORA2A, ALOX5, JAM3, HLA-DPB1, COL14A1, WNT4, CSF1R, SPN, TNFSF12, CTLA4, TGFB3, SPP1, FGFR4, NECTIN2, IL1B, CSF2, FLT1, BMP7, IGF2, CX3CR1, FCGR2A, LTA, ICAM1, NGF, VEGFA, PLXNB2, CXCR1, EPHB3, CCR8, CD52, CCL4, PYY, WNT3, NAMPT, DSC1, CD80, PTHLH, CCR5, COL24A1, EFNB2, CXCL11, CMKLR1, CXADR, PODXL, CXCL13, CXCL1, CXCR6, HLA-B, PTN, IL15, GDF11, CD8A, EPHB4, RSPO3, FGF1, C5, SELE, COL5A1, COL4A4, PTPRC, CRTAM, CEACAM6, COPA, FGFR3, OMD, ANGPT2, HLA-DRB1, CCL21, CD160, SELP, TNFRSF13B, NCR3, MIF, FAS, GRIN2B, ERBB4, CD70, CXCL5, NOTCH1, EPHA1, CDH1, PVR, CD72, LTBR, HLA-F, CD226, CADM1, PLXNC1, CD46, NGFR, PTGIR, TIGIT, COL16A1, FZD7, TNF, NOTCH3, LEFTY1, CEACAM5, PDGFB, CXCR2, COL19A1, CD1D, VSTM1
Column: Table3.xlsx-Sheet1-Unnamed_4
Caption: Click here for additional data file

Genes (348): SORT1, VEGFB, TGFBR3, FGF9, CXCL16, NGFR, BMP3, CD177, CCR10, COPA, BMPR1A, RAET1L, LGR6, INHBA, FPR3, SEMA4D, CCR1, CD34, C3AR1, HGF, RIPK1, TEK, TNFSF13B, IL21, VIPR1, DPP4, CCL11, TNFRSF1A, CD1D, LILRB4, TNF, HRH1, TYRO3, CCL28, F11R, JAM3, EPHA3, TNFRSF14, GPRC5B, EPHB4, CCR7, EPHA4, ARF1, EPHB2, LILRB2, ADGRE5, FPR1, PTPRR, FAS, IGF2R, CRIPTO, SEMA4G, FLT1, FLT3LG, BAG6, NTS, FLT4, GRN, SELE, IL22, CELSR2, KITLG, SLC1A5, CD70, MET, TNFSF9, MS4A4A, IL34, FAM3C, LILRB1, EDAR, TNFRSF1B, P2RY6, YARS1, CEACAM6, IL1RN, CD96, IL24, HBEGF, ULBP1, NRG1, AIMP1, NRG4, MICB, SLC7A1, TNFRSF4, GRIN2B, EFNA4, PILRA, TNFRSF6B, GPRC5D, PTH1R, CD80, CD22, PTPRK, SEMA3F, NECTIN3, HLA-E, INSL3, LTB, CAMP, VEGFA, CCL2, IL17A, PTPRZ1, RYK, PTN, NETO2, PGF, FGF7, COLEC12, CCR2, NTRK1, FZD3, KLRK1, AVPR1A, CCL3L3, SLAMF1, BMP4, CD83, PTGER4, TNFSF13, EDNRA, SEMA3A, XCL2, RARRES2, CNR2, BMP2, CSF1R, LIF, SORL1, SIRPG, CXCR4, FAM3B, BMP6, EFNA5, NECTIN2, FZD4, AREG, CSF2, ANTXR1, IDE, TNFRSF12A, FGFR2, LTBR, IL17C, NECTIN1, CCR3, WNT4, KIR2DL3, CCR4, EPHA5, KIR2DL1, HEBP1, SPN, ALOX5AP, IL33, PDGFD, ASGR1, DSG2, JAG2, FZD5, GCG, TNFSF10, ERBB4, GHRL, ADGRG3, CD209, CADM1, RETN, MICA, FGFR1, MRC1, NPY1R, NTRK2, IL16, NECTIN4, ROR1, BTC, SEMA7A, CEACAM5, KIR3DL1, CXCR1, CXCR2, EFNA3, NAMPT, PLXNB3, TNFRSF9, CCL13, TNFSF8, CCL18, GPI, CSF3R, LCK, ENTPD1, CD244, IL1B, IL1A, ACKR1, TGFB1, ALCAM, EPHB1, CXCR5, HAVCR2, DDR1, RSPO3, CXCL6, NOTCH2, EDA2R, EGFR, PTPRS, TNFSF11, CCL5, KDR, DLL4, XPR1, IL7, BMP7, PDGFRB, ANGPT1, CXCL9, CCL20, CCL15, NOTCH4, FGFR3, SEMA6D, JAG1, CXCL5, SEMA3C, RPS19, ACKR3, CD58, FZD1, GLG1, MIF, AXL, FGFR4, WNT5A, IL6, CCL3, EFNB3, TGFA, BMP5, IGFLR1, CD36, ACKR4, DAG1, NOTCH3, PLAUR, PDCD1LG2, CD38, TIGIT, ICOS, ADGRG5, EFNB2, OGN, FASLG, LGR4, CD44, ROR2, KIR3DL2, GDF11, EPHA7, LRP1, AGER, IL15RA, EPHB3, KLRC2, CD24, TNFRSF10D, XCL1, CCR5, GUCA2A, NMUR1, CD200R1, CLEC2D, ALB, CD274, CCL8, ITGAL, IL18, SEMA4C, IL2, CSF3, IL15, CCL14, SIRPA, CX3CL1, EFNB1, VEGFC, FGF23, WNT3, KLRF1, CXCR3, FPR2, CEACAM1, KLRC1, MST1R, IGF1R, PSAP, RXFP1, SIGLEC1, APP, C5AR1, GAS6, IL17F, CSF1, CD226, CD86, PDGFRA, PLXND1, IL10, EPHA1, CCL4, PDGFC, IL13, TNFRSF25, CKLF, CD40LG, SELPLG, TMEM219, SIGLEC10, CR2, MRC2, VSTM1, ADRB2, NOTCH1, ULBP2, SELL, OSM, LSR, ESAM, KLRG1, CELSR3, GUCA2B, CXCL12, BDNF, FGFRL1, TNFRSF11A, CCR8, C5AR2, CD47, MC1R, ADGRV1, EPHA2, TNFRSF17, NCR3LG1, NCAM1
Column: Table3.xlsx-Sheet1-Unnamed_5
Caption: Click here for additional data file

Genes (1077): LMF2, RNF20, CDK2AP1, TMEM167A, NQO1, UROD, PARP14, TOM1L1, TAP2, PALLD, TAP1, IRF7, MPC1, NUDT21, FABP1, TLE2, ALDH3A2, RPE, SLC25A4, LEFTY1, RBCK1, ABHD3, SDCBP2, IGFBP3, MPDU1, MTRF1L, AK1, NIPA2, LCN2, DUSP4, GRHPR, PGAM1, PEMT, PLCB4, CXCL8, API5, ZNF468, MRPL19, ATP6V1E1, SRBD1, PCYT2, MSRB1, DPAGT1, DPP4, DNASE2, QSOX1, ACAD9, TESC, PPP5C, ALG2, PLPP2, GSDMB, IL18, MICA, RBM4, PKM, ADGRG6, MRPS2, KLK6, RBM47, MAT2B, PRMT5, ATP6V1G1, TMEM70, DBR1, WDFY1, KDM3A, PTPRD, DRAM1, KIZ, TSHZ2, ACOT2, MANBAL, NT5E, APOL1, MUL1, MBIP, SPCS2, WDR5, PSMB9, APMAP, ZBTB11, MICB, PSMC2, SGPP2, GSR, ITGB4, MGAT4C, ST3GAL4, OSTC, MOB1A, SMPD2, CTSD, DERL2, OAS2, TMBIM6, CNDP2, NUDT5, ICMT, DHRS7, UFD1, PSMC5, ELOVL7, ATF4, EHBP1, AVPI1, PDE4D, AUH, LY6G6D, SMIM15, ARFGAP3, USP5, PFKP, FBXL5, WWTR1, SEC23B, CREG1, SLCO1B3, SBSPON, SGMS1, PODXL, NEIL2, HEXB, TMEM9, RPN1, CNP, SMPD3, MMADHC, CASP7, ZNF146, RNF187, CNIH4, B2M, RABGGTB, UBE2D1, OXCT1, VSNL1, HADHB, MRPS27, TST, ALG5, HPS3, SLC2A1, LGR4, TMEM50A, BTN3A3, PPP2CA, ZNF184, PPP1R14D, ADAM10, MED31, CYB5R3, VAMP3, CCND1, KPNA6, PXMP2, MCAT, CDC27, COASY, PGRMC1, WWC1, TMBIM1, ARPP19, CISD2, CCZ1, WDR41, PARP3, COPS8, TM7SF3, TMEM39A, ZNF10, KIAA0040, YARS2, PAIP1, MED8, CDCA4, TAF12, CENPN, PPP6R3, PIP4K2C, TYMP, PSMA1, HLTF, SLC35B1, SNRPB2, GPRC5A, AP1S2, ITGB1BP1, BSG, CHID1, DNAJC1, SLC35A1, KCTD9, JMJD6, GSTO1, NCOA7, ORMDL2, PI3, EMC6, RELT, YWHAH, GNB5, GEMIN5, SSNA1, TMED5, UGGT1, ISCU, CD109, PARP8, FA2H, PML, BUB3, CCPG1, F12, FCGBP, FADD, RIPK2, RAB11A, VDAC3, IMP3, FOXO1, DUSP10, SS18, TNFRSF21, EXOC6, WDR54, MED6, F11R, DSG2, CPSF6, INPP1, HNRNPA0, SSR1, SELENBP1, CDC6, TREX1, TMEM222, PSG11, BLNK, KLHL35, CAVIN3, CDK5, GLRX5, CGAS, XAF1, TMPRSS3, OSR2, PYGB, KCNK1, CAMLG, SKIC8, NOB1, EIF2AK3, TAF9, NT5DC3, GTF2A2, TRAPPC3, SEC61A1, PEF1, ARL1, SCYL2, LSM12, TRMT11, STAT1, ARL3, IMMT, TACO1, DLG3, INTS10, RHBDD2, TFCP2L1, PSMC4, H2AC8, IRF1, LARP1, SNX3, CERS2, SLCO4A1, SGCB, ARPC4, PSMB10, ANXA7, ECE2, ZWINT, PKDCC, MAP3K1, ELMO2, TMEM59, MTHFD2, CDX2, ITM2B, UHMK1, PODXL2, CDK9, USP18, SUMF2, ATRAID, TMED7, MAL2, MROH6, CAMK2D, IFI30, LY75, SLC39A6, LGALS3BP, COPB1, GOLT1B, GJB2, TMEM9B, STAT5A, PDE10A, VRK1, PHF5A, CDK4, PRNP, CLDN1, ALG1, ZC3HAV1, MYRF, NGRN, TSN, HAX1, TENT5A, MYD88, DTX3L, SERINC1, SLC31A1, YDJC, SLC1A1, ANAPC13, TIPARP, ABRAXAS2, PDCD2, PDSS1, ALDH1A1, MUC6, CD63, COMT, GULP1, SPG21, SCARB2, SLPI, JKAMP, RRM1, CYP2W1, EIF4H, PON3, TMEM43, MRPL50, STXBP1, SEC23IP, BRIX1, EMC7, CTSS, RBM27, CYB5A, ABHD10, HIRIP3, CBR1, TUBA1B, TM9SF1, ATF1, TIGAR, CCNB1IP1, CNIH1, PLA2G4A, ARL6IP6, RNF167, FTSJ3, DDRGK1, PMPCB, GCHFR, SMIM7, RUSC1, PYM1, YEATS4, CENPU, RAMP1, LDHB, CCN2, EGR2, PIGT, RAP1B, SYTL2, ATP6V0B, ADAM9, CDHR1, MYO5B, ADGRG1, AP3M2, ABHD2, COG2, LSM1, BAG3, APBB2, SLC39A1, POLDIP3, LYSMD3, EMC2, PPP2R5E, NXPE4, MEA1, GBP2, HSD17B4, ATP5PB, TYMS, FBXO6, SARNP, ANO9, TGIF1, RPP25, PPP1R15B, RBM22, SAMHD1, LGALS9, REG4, PRPF18, NCBP2, ANKRD22, PJA1, SLC7A6OS, FAM114A1, FBXO22, GTF2H2C, GPN2, POLD2, PPP4R1, NECTIN2, RMDN3, RBM17, CDCP1, RALB, LGMN, NTMT1, TVP23B, TRIM27, CRAT, LTA4H, NAB1, ISG15, SERINC3, CRIP2, SIGMAR1, PITPNB, MFGE8, PGAP4, TNIK, MOAP1, B3GAT3, XKR9, SERPINA1, NDUFV2, RDH11, AKT1S1, UBAP2L, HLA-B, TMPO, LYZ, UBE2L6, VPS26A, MGME1, LAMTOR1, CSRP2, TC2N, TFF2, TXLNA, NDFIP1, GFER, COMMD8, POC1B, PLEKHA1, DYNC1LI1, PSAT1, EP400, GPR160, TEX264, YIF1A, FRAS1, NT5C2, UBE2G1, HSD3B7, ST6GALNAC1, DHCR24, IFIT3, SMIM19, CFTR, PSMD9, EHD4, PYGL, SHMT2, TRAPPC4, PRDX4, TCF7L2, ALYREF, CDC42EP4, VEZT, ATP6V1A, APEX1, CRIPTO, PELO, EXOSC5, MRPL48, PSMD1, FUNDC1, NDC1, AQP5, MACROH2A2, SLC50A1, CORO1C, RIGI, PSMD13, CD74, NCLN, TUBB4B, CLDN15, SLC61A1, NIFK, ETV7, MRPL44, PDIA6, RAB28, PPP1R8, CREB3, RAB4A, CNN3, PPIE, POLB, ZNF574, NUP42, ZFAND5, SH3GLB1, NEK7, DBN1, SPCS1, GAD1, B9D2, TMX2, ATIC, CEMIP, TP53, RPA2, PDLIM7, PERP, ERAL1, PRSS12, XPR1, RNF19B, BAG2, PPFIBP1, CLDN2, ATPAF1, KDF1, YES1, SLC35F2, IFI16, UBE2Z, BRD2, SIGIRR, MRPL15, VAPA, PDE6D, YARS1, RHOA, PSMD14, RWDD4, LIMA1, DMKN, DDA1, COPZ1, ETNK1, CLSPN, HCCS, RNF213, SLC43A3, DPEP1, MX1, MPP1, SPINK1, IL15RA, IFI27, DGCR6L, HARS1, SLC18B1, MRPL43, RFT1, TNNT1, RPN2, SPINT2, EFTUD2, PPP1R15A, QDPR, MRPL22, APOL2, TSG101, CUL2, EIF3I, CTSE, LAMC2, TMEM109, CKAP4, PMAIP1, DNAJB11, CDC42EP1, CTBS, FGF23, THOC3, CSTF2, PON2, MRPL49, TM9SF3, WDR11, SRGAP2C, CDC123, EEF1AKMT2, REEP5, BLVRA, CRYZ, UGP2, H3C3, CDC42EP2, PTTG1, NSFL1C, DYNC2I2, FSCN1, YIPF1, GPR180, MANEA, GBP4, CIAPIN1, TOR1AIP2, PTPRR, KHDRBS1, FOSL1, LIN54, LEMD1, STING1, PPP1R12A, ZFX, PTPRO, HINT3, SUMO1, PLLP, CD46, RTCA, RAB6A, TMED9, HEPH, ARL8B, MT1F, TWSG1, MTHFS, HSP90B1, CYP2B6, ANXA10, DAP, TNFRSF10A, RAD18, PSMF1, TBK1, AP3S1, CLPP, CTHRC1, LYSMD2, COPA, SLC25A11, BLOC1S2, ASAH1, DPCD, GJB3, TADA3, IFI44L, EPHA2, OAS3, LMAN2, ABCB1, AKIRIN1, P4HA2, BTN3A1, RAB35, PSMD6, AIFM2, TMEM181, TNNC2, SATB2, IL1RN, CCDC68, TIMP1, MCU, THEM4, TFDP1, HNRNPLL, PHGR1, AP3S2, DUSP12, CHTF8, SEPHS1, SMS, TRIM29, PDZD11, RSL24D1, LSM14A, KPNA2, EGR3, KRT20, PRPF4, SEH1L, MFSD1, DPM2, TMEM205, HACD3, TSPAN3, GMPS, EIF4E, UBD, COPS2, ME1, GNA13, TIMM22, TICAM1, ACSL1, UBE2L3, RPRD2, TRIM7, TIMM23, FH, NR2F2, IFI44, NPC2, SLC16A3, IL15, ENO2, IER3IP1, UBE3B, STK26, TRIP13, ZNF644, SRPRB, CD55, TK1, SLBP, AIDA, DNM1L, BIN3, SLC27A2, PDCD11, PPP2R2A, CEP70, TNS4, PNKD, NFIC, F2RL1, ASCL2, LPCAT3, PHLDA1, GOLM2, BYSL, RABEPK, AAGAB, HAUS1, OGA, UGCG, RAP1GAP, PPT1, MTMR11, ALKBH2, PSMA5, THEM6, DEDD2, VPS25, BCAS1, TMEM45B, SARAF, SPATA2L, RRP9, WNK4, EIF5A, TRIAP1, VAV3, RAB27B, CENPH, CAND1, FRMD8, KIAA1191, SDC1, EIF2S1, RAB5C, MLPH, RNF34, WDR45B, GNAI2, ECPAS, GTF2H3, NUDT22, MT1G, ANTKMT, AP3M1, LGALS4, PARP9, IQGAP2, HTATIP2, TSEN34, RTN3, PSG4, M6PR, PTPRQ, DERL1, LAP3, ZDHHC12, CEACAM5, SUPT4H1, TNPO1, C1D, CNPY3, ANO1, TMCO1, CTNNBIP1, VSIG2, PAICS, GUCY2C, WDR36, TWF2, LY6E, SFT2D1, RNF2, SNAPC2, PPP2R5D, ZWILCH, CD58, TMEM176A, ELP2, MAP2K1, H2AJ, PIAS3, TRIM16, PRAP1, RNF43, RIC8A, COA1, NEDD1, PIK3AP1, SNRNP25, VPS18, PCNA, ARMC8, CXCL16, ESPN, LRP10, IFI35, RPL22L1, ZCCHC9, KIF18A, RPF1, LIMS1, MRPL11, TIFA, YIPF3, ZNF428, RHOF, UFSP2, SF3B4, ANXA5, CHPT1, SRSF9, TMF1, PCMT1, SMCHD1, NR1I2, XRCC1, LIMCH1, FAR1, PLAUR, SERPINB6, HSPA4L, HLA-F, TMEM263, SLC71A2, DNAJC9, GALNT1, RPAP3, HDAC3, CMTM7, BCAN, SMYD2, SYCP2, HIGD1A, UBE2T, SEC11C, ACSL3, CYB561, CKMT1B, TMEM14A, SLC25A22, TMED2, OXNAD1, TPM1, PLA2G2A, DDX6, PHF10, NRP1, ACD, KANSL2, AOAH, OAT, RFX3, CANX, OAS1, MRPS12, ZNF664, PMEPA1, SLC6A14, RAMAC, IFT38, PITHD1, SPRYD3, DYNLT3, MRPS18A, FANCL, BTG1, LMO4, TXNL1, TXLNG, GPA33, HLA-E, GBP1, ITGB1, UBC, SMARCB1, VOPP1, PCGF5, PRKAR1A, SNRNP40, KRT7, CDHR5, WDR75, PIGZ, PPM1G, MOCS2, HNRNPR, CADPS2, CASP3, TMX1, AP2B1, DDX49, FAM3D, KLF2, CTSC, PMP22, FKBP11, ST7, TMEM259, GLRX, HMGCS2, CARNMT1, CAPN2, FRS2, CYP46A1, POFUT3, MAD2L2, SYPL1, SLC7A11, SMPD4, HMGN4, INSIG2, FIBCD1, IDH3A, IRF9, CCN1, RNF13, TMEM179B, CALM3, SDHC, SUCLA2, ENOSF1, CRIP1, MIPEP, PSMB6, SOD3, BMP4, FUCA1, HFE, TMED10, PSAP, GRPEL1, WARS1, INHBA, PTP4A3, CHPF, TBX3, MRPL46, DNAJC11, NR4A2, CRB3, EIF2B1, TIMM17A, CRELD2, PARP12, KLF4, AHR, SLC1A5, SLC28A3, ARMC6, PSME1, TUBG1, EPSTI1, AHSA1, ARF3, MOB4, NME3, ABHD17C, PPP6C, GTF2E2, MOCOS, BST2, PRPS2, CNN2, PDIA3, MTHFD1L, TPBG, KDELR3, MTA2, BAK1, EMC3, MRPL35, DDIT4, SGK2, PTTG1IP, EIF2B2, ELOVL5, ATAD3A, SPRED1, ATG101, TMEM128, NUDT8, GNS, RITA1, STRAP, ISG20, IFI6, LEO1, XPOT, IHH, SSR3, KLK10, SERPINB5, USP14, OSBPL1A, TMEM183A, MCM2, GUCA2A, MIMS1, NMI, DAPK1, PSMB7, PDCL3, ERO1A, HDGF, CCNH, PIWIL1, CKMT1A, OVCA2, ABHD12, FOS, ATP6V0E1, COQ2, FEN1, ACE2, TRAFD1, BAMBI, CCT3, PLK2, CKAP2, PGD, SPON1, POLDIP2, POLR3K, RNF26, RARRES1
Column: Table2.xlsx-Sheet1-Unnamed_6
Caption: Click here for additional data file

Genes (1902): RAB2A, MTDH, GATA6, CCPG1, EPHA1, NLK, GIMAP4, RBM6, CYB561, HOXB9, RPN2, HSPD1, INSIG1, EGR3, NID1, GGT5, KLHL6, ITGB1BP1, TBC1D1, ATP1A1, MRPL17, MTMR7, F11R, POLR2K, AIF1L, GEMIN7, SCAND1, DNAH10, POLD2, SPINT1, HTATIP2, LRRC70, ZBTB16, TGFBR2, SNRK, VDAC3, TAGLN2, PCNP, RBM47, ARF4, HLA-DRB5, ACO1, CSRNP1, HTRA1, SLC48A1, NRP2, BAZ2B, PITPNC1, RASAL3, PHACTR2, PHLDB2, HSPA12B, FSTL1, FLYWCH2, EPS8L3, FKBP14, FILIP1, AMD1, FAM133B, ARL15, TNFAIP1, PDE5A, MUC13, SNRPN, DIAPH1, PAFAH1B2, DPYSL3, CDC27, STARD10, PCBD1, YES1, SNAI1, KIAA1328, SERPING1, FOS, RPGR, ASPH, FERMT2, AKAP5, TOB1, TMEM131L, SLC43A3, PDZK1IP1, RASIP1, CDK17, EXOSC4, EPAS1, JARID2, TBCA, SOX17, GK, FAM168A, CTNND1, SSH1, SLC8A1, HSPH1, H1-0, KLHL5, TSC22D1, DDR1, NDRG1, DLGAP4, CSDE1, MGLL, CCDC3, DCHS1, IGFBP3, CBX6, ESRRA, HERPUD1, TCERG1, HSPB8, CD200, CLDN7, DHRS9, TNNT2, CDK5RAP3, GYPC, UBE2T, GGNBP2, TFF3, COL4A2, JAM2, PEA15, PPIC, FUS, RSL24D1, SNX2, ST3GAL6, TGM2, HHEX, PTPN6, CLEC1A, ADAM15, MTUS1, ZSCAN16, MYCT1, IFI44, LAMA5, MTMR2, H2BC13, SEL1L3, CIRBP, ZG16, IL1R1, FSCN1, FAM135A, CHD3, VPS45, FAM32A, PRKCE, IFNGR1, ZFP36L1, PDLIM3, ZDHHC6, GPRC5A, CEACAM1, MATK, SHANK3, NCOR1, NOTCH4, ARHGEF5, ECSCR, LRRFIP2, SMARCC2, VIL1, TSTD1, NUDT14, TRIM2, FBXW7, UPP1, CTSC, CDC37, TMEM9B, SIX4, ST6GALNAC4, SOX18, RBM7, SET, VAMP5, FHL2, PTPRG, CCN1, ATXN7L3, ENTPD1, OSBPL1A, PSMA3, AGK, UTP23, INCENP, KHSRP, ZNF706, CLIC4, TRAPPC1, FOXA2, TMPRSS4, DTWD1, LGALS4, STX3, RBM39, EBPL, MUC4, TSHZ1, PELO, PLD1, BZW1, ATP2C2, LRRC14, CHD1, BRD1, PEX13, TTC1, CLCN3, ACOX1, TMEM115, PELI1, LASP1, FKBP9, TCEAL4, CREB5, CAVIN2, ZDHHC2, MGP, HEPACAM2, FN1, SLC25A29, MDM4, BAG3, PLEKHA1, TNFRSF4, PDRG1, TCN2, CD40, MSL3, XAF1, ELOVL1, WWTR1, APCDD1, MRPL18, BDH2, QKI, GADD45B, KLHDC3, CDK2AP1, ELAPOR1, LLGL2, ZFAND5, CCDC60, BCKDK, GASK1B, MAP6, NFASC, MRPL3, TCP1, GTF2B, DSG2, MBNL2, YIPF4, OGDH, BST2, RNF8, NEU1, MRPS18A, PDLIM1, CTSB, CYP4F11, CEP170, MSX1, BRD2, OLFM1, IFI16, CASKIN2, PPP1R16B, PNP, NUAK1, OCLN, TPR, ZBED4, MANBAL, SGTA, DHX36, CPNE8, MAST4, DEDD, ZFP14, CRIP2, SERTAD1, GTPBP4, PMPCB, PCM1, ANKRD10, DNAJA4, IVNS1ABP, ARL2, CD47, ANGPTL2, PSMF1, HPCAL1, AMIGO2, ITGA5, ARMCX1, ZNF18, RPP40, TAF15, VOPP1, DRG1, SNRPD1, ZC3H13, UTRN, JMJD1C, FLT1, SLC25A4, DNAJB1, EIF1AY, SDC1, CLK3, COL4A1, CCND2, PRPF38B, HIBADH, PTGR2, PKD2, ATP7B, METTL3, XBP1, TMEM17, GNL1, PPFIBP1, RASA4, ADAMTS5, BEX4, LITAF, ITPRIP, YPEL2, TNFRSF11A, PHYHD1, CXCL16, ITGB3, SF3A3, JAM3, SLC7A14, NDST1, IL6ST, FKBP11, RPL37A, CLEC12B, DUSP2, NR1H2, KRT19, KCTD12, TP53I11, CDA, FAM177A1, MCAM, DPYSL2, OSMR, ESYT1, HNRNPA2B1, SKIC8, NAMPT, SGK1, MED29, TMBIM1, VPS72, MAGEH1, LRCH1, RHOB, ELF1, UPF1, FOXP1, DOLPP1, TSPAN7, LAMB3, TLE1, MAGI3, CAPRIN1, FBN1, DHX32, MYH9, THSD1, BDKRB2, ENPP3, SIX1, EGFL7, ZNF267, SLC41A3, NCOA7, TMEM141, RBM23, STARD3NL, SPECC1L, RAB3C, TTC39B, MMP2, LRP10, CEACAM5, CACNA1A, ABL2, GSN, UACA, WFDC2, DOK5, FAM107A, SPINT2, SMTNL1, EIF1, AMOTL1, PCDHGC3, HMGA1, SRP14, AP1S2, SLC44A2, WNK4, DST, IRF7, IRF6, POSTN, ZFYVE27, TACC1, TCF4, SPTBN1, STAT3, PPP1R1B, ITM2B, ALPK2, ZBTB20, F3, ANGPT2, FAP, HACE1, UBE4B, AHCY, PXDN, TBX6, ADAR, CACYBP, SPHK1, PCTP, RDX, GTF2F2, AKIRIN1, IDH3B, SLC44A1, TIMM17A, JCAD, PELI2, BTF3L4, PHF21A, BTG1, NASP, MAFF, GET1, RPS6KA2, SVIL, ATG4B, LIFR, EIF5, FLT3LG, MRPL48, GALNT7, SPARC, ANKRD22, TSPAN6, SLC25A3, ST14, RAB14, TXNDC12, PPP2CB, ZFYVE9, SRGAP2, CTTN, BECN1, ATAD2B, MRTFB, FRMD4B, SAT1, TBX10, PRKCH, IER3, AP1S1, UGT8, ID4, IKBKG, TGFBI, NRIP1, TPM2, CD164, NFYC, PSMC6, PICALM, SMARCD1, WSB1, SPINK5, RCAN2, SYTL1, PLAT, BCL11A, ROCK2, CHMP2A, TIE1, JAZF1, RIMKLB, CNR2, SAMD9L, SHROOM2, TRA2A, DDX17, A4GALT, ETF1, CAMK2D, HSP90AB1, AZIN1, SLC24A4, NOS3, BEST3, RPAP1, METTL27, APOL1, GAB3, LGALS2, NFKB2, ZNF367, LY96, TUBA1C, SCHIP1, KLK11, HYAL2, AFF4, PRKAR1A, ATP1B1, KRT18, NFATC1, ETFA, ITGA6, CHST1, HABP2, MGMT, EHD3, MOAP1, TSPAN1, CFL2, H1-10, OTOP2, NR4A2, DSTN, CYP2B6, TPSG1, HIF3A, KLF8, NAA38, PILRB, CEMIP2, HLA-DRA, LGALS9C, NDEL1, ZSWIM6, CDX1, SNAP23, VPS13B, RBM8A, LHFPL6, ERRFI1, NRP1, ACTB, SUN1, GNS, TCEA2, ABT1, COL18A1, UNC5B, VENTX, ZNF574, GMPR2, OST4, S1PR1, LEFTY1, FECH, SELE, KDR, COPS7B, CDX2, COPS6, OTUD6B, ZFAND2B, AHSA1, IDI1, RGS3, TXNDC5, FHL3, FOSB, MAFK, SQSTM1, SDHC, GJA4, FAT4, ADAP2, GOSR2, TRIM69, CARD8, CYB5A, ORC6, KGD4, MANSC1, ARMCX6, IL6, APLNR, OXA1L, PCF11, VMA21, USH1C, TCF7L1, CLEC4E, HMGCS2, CAVIN3, ZNF707, VCAM1, TRAF3IP2, XDH, CPNE5, DTNA, CFH, ADAMTS4, TMEM184C, EBF1, PLAC8, RPRD1A, FEZF1, CD93, FXYD5, AVPI1, RHOJ, ZFP36, SH2D3C, LEF1, PLS3, SACK1B, ASS1, CALCRL, DKK4, IL15, B2M, COPA, SETD5, YIPF3, HAVCR1, ZNF875, AKR1B1, LARP1, DHDDS, CTR9, PARL, HIGD1B, PLCB1, RAI14, SLC39A8, GNPAT, DDX5, ARHGDIB, PGM2, RAP1B, ATF2, EYA1, MT2A, CTHRC1, CALM1, STARD13, PEAR1, VEZF1, RPL34, IPO11, GIMAP6, ITGB1, CACNA2D2, ING1, PDCD10, TMEM176B, CSF2RB, TRIM31, PTPRK, TTC39A, P2RY14, UQCRC1, HLA-F, SPTAN1, ISOC2, TBCEL, CAPN5, DUSP6, HNRNPA3, MRPL33, TARS1, SEMA3B, TSPAN4, SLC25A37, PDIA3, CDH5, KRT73, IFRD1, IGFBP7, RPS19BP1, CTDSPL2, HDHD3, ACVR1B, STAT2, DOCK6, ZC3H12A, GCNT4, FAM171B, GCLM, AKT3, TFB2M, FJX1, AP2B1, ZCCHC24, CREB1, SOX7, PSMA6, SLCO2A1, HEG1, NR3C1, CASP4, ANXA11, CHD7, TMEM50A, PLAU, KIAA1958, FKBP1A, VAPB, RCN2, MAGED2, CAV2, ITIH2, TIFA, FAM76A, ANP32E, CNDP2, CERCAM, RCAN1, HERC1, MT1G, SRSF10, SLC2A1, GUCY2C, BHLHE40, PLS1, DNAJC25-GNG10, TBC1D22A, AGR3, LIMS2, SERF2, H3C11, CA1, GLUD1, TRIM46, ATXN3, UEVLD, PGBD4, YBX1, NCK1, REEP4, CDK7, PERP, ACVRL1, PCDH17, TFE3, EMP2, RTN4, RIGI, TXNL1, MLX, EIF2B2, TMEM138, AFAP1L2, CD74, CD55, RRP8, RCC2, ACAA2, RASEF, NBEAL2, CDC50A, NFKB1, TMEM176A, SLC37A1, LAMA3, HLA-DOA, DNAJB4, PPCDC, TAP1, RALGDS, SLC38A2, PLEKHA2, LOXL3, LHFPL2, PRNP, LDLR, TUBB6, TUBA4A, DDB1, SYNE2, PPP2R5C, ANG, GSS, TMEM187, SSH2, CPNE1, MYO7B, HLA-DRB1, SERPINA1, STOM, CSGALNACT1, HIF1A, RAD21, RBMX, EEF2, KLF4, TRPM4, SYT10, SNCG, TSPAN8, DYNC1I1, TMED10, MEP1A, WARS1, PODXL, STAB1, NUAK2, APPBP2, UBB, NUP88, UGDH, DNAJC3, PSMA5, TMEM88, NEDD4L, WDR33, PRTFDC1, ATF3, MEOX1, PDCD2, BIRC2, CEBPG, SMG7, HBEGF, HIPK3, MLF2, ANKRD28, WDR70, PRR5L, SDCBP, RASGRP3, ECE1, ZDHHC24, PPP1R10, SPINK4, RNF128, CD8A, CDC42EP2, FRYL, ADIPOR2, STUB1, EBF4, PIM3, FEZ1, PTPRB, ISLR, KLK1, ATP6V1C1, MPZL2, RAB6A, SLC7A6, SLC35H1, RNF145, DUSP23, MBOAT2, CAPN9, TM2D2, CD34, CLDN3, ZBTB44, CCDC28A, UBC, LRGUK, SCNN1A, TECR, UGP2, SCAI, TRIB1, SNX1, FGD6, SORBS2, OVOL1, ITPKB, GPR146, ZNF219, STARD3, RAB13, VIM, ABHD13, MMRN2, SPATS2L, C1QBP, SPOPL, ADAM28, YWHAQ, KRT8, STC1, KCNH3, CAPN8, STX6, CNN3, CREBL2, RAB5C, VEGFC, DNAJC10, ELF2, BMPR2, DNPEP, FLI1, PSMB4, G6PC3, PKMYT1, MYO1B, HNRNPD, IGFBP5, CCDC69, GRB10, ISY1, RHOG, TUBB2A, KBTBD11, E2F3, CLRN3, NEDD4, TSC22D3, CLTA, APAF1, SELP, PIGR, CCN2, ANKRD55, PTPRM, STING1, RND1, PIK3R3, EHF, STAU2, ILF2, SERP1, PTK2, KRT20, DNAL4, SAR1A, SF3B4, BMP4, SOX4, REP15, GNAS, ATP6V1G1, MAPK13, ADCY5, PDE10A, LRRC8C, GOLM2, SPA17, CLDN4, FOXP4, CALU, FOSL1, HNF4A, RAPGEF3, PHGR1, CSRP2, ZNF596, HLA-DPB1, DBN1, SRD5A3, POR, BCAM, SYF2, TOMM5, AAMP, MXD1, PLK3, PALMD, CD59, MEF2C, POGLUT1, COTL1, UGCG, LIMA1, CD320, SEC23B, TMEM47, ZFYVE16, ID1, MIF, LPP, SLC2A3, F8, SPG21, BCAP31, CHMP1B, TNFRSF6B, DLC1, TTC7B, EPCAM, CAPN2, JAK1, PHPT1, OAZ2, TCF7L2, MUC20, PSME1, ITGA1, ARHGEF15, TGFB1, CLTC, E2F7, UBA1, L3MBTL2, PGM5, PBX4, CLEC14A, CXCL12, DLD, TMEM40, MMP24, SCN8A, BCL6B, ATP10B, RALA, SS18, EBAG9, TJP2, PALM2AKAP2, INF2, ACO2, OLA1, NOSTRIN, NOS2, VWF, INTS4, ETFB, H3-3B, IGF2, NONO, CLPTM1L, TSPAN17, DEDD2, HSPA1A, PUS3, SLC20A1, ICAM1, TUBA1B, JUN, UBE2L6, NFIB, TMEM219, HNRNPH1, SERPINH1, AFAP1L1, DGAT1, ZNF638, TRAM1, HSPA8, CDC26, LMNA, INTU, ATF4, SH3BP5, PDLIM4, PANK2, SH2B3, PLAUR, IFITM2, PRAF2, RND3, KDELR2, CLCA1, SLC25A28, LSR, FGF23, PCNA, UBE2C, DDX42, ABHD4, RBMS1, CBFA2T2, CSF3, P2RY6, NHERF2, MORN2, VWA1, KBTBD2, CWC22, EZR, CDK2AP2, HLA-E, PLSCR1, CBLB, MDK, RIPOR1, ACSL5, DENND11, ZZZ3, SLC35B2, FAM50B, RNF180, ISX, LRATD1, TTC28, IGSF8, SOCS2, PRELID2, JAK2, NDFIP2, KLF5, FLCN, ZDHHC17, LDB2, GNG11, PECAM1, WTAP, LARS2, SERINC3, SERBP1, HOXD3, AGR2, SAV1, PABIR3, CDH13, PRCP, FCGBP, MAPK3, RAB18, ERN2, PMAIP1, DNM2, PLEKHO2, TMEM109, HSPA1B, EFCAB3, ZNF280C, IGFBP4, SCARF1, SLC12A8, PTMA, MVP, CAP1, PAPLN, ABHD3, FBXL7, AQP3, B3GNT2, SLC67A1, SUB1, CDCA4, PPP1R12B, CLIC2, ATP5IF1, ST3GAL4, CHN1, ISG15, SUPV3L1, LPAR6, IRF9, FABP4, ATP6V1C2, PRSS3, IFNAR2, NR1I2, AKAP13, FHIP1A, TNPO1, POLR2A, SRSF6, FBXO32, MUSTN1, CDKN1A, CCL2, SRSF5, PTP4A3, ARPC1B, CCL14, SGMS1, NR4A1, CYP51A1, EPS8L2, GIMAP8, GPRC5B, DOCK9, LRRC32, NEDD9, CHST2, FAM167B, GPD1L, MEX3C, LRRK1, ARL4A, SSR2, RGP1, ASL, PTPRO, ZNF195, CYB5D2, SKIL, HEY1, B3GALNT2, STT3B, ICA1, POLD4, HSPA5, RSL1D1, ANXA6, GPR160, ITGA7, CYTL1, APP, ELOVL5, ZEB1, MMUT, NINJ2, TMEM128, RASGRP1, LGALS3, SHC1, TMEM70, LAMC1, CRIM1, CHD4, SNTB2, SYVN1, TSPAN14, KDM5B, PDK2, FGFR1OP2, SATB2, ST8SIA4, PDE4C, UNC45A, ARRDC3, MBOAT1, SLC33A1, HOXB6, ARGLU1, LMAN2, DHFR, SRRM2, PAQR3, KLF7, IQSEC1, RAB5A, PSENEN, PIAS1, CRIP1, DDX21, PSMD6, POLR3G, PTPRF, MCAT, RBP7, SRPK1, MYL12A, THSD7A, PTPRE, MRPS34, LYZ, TRIM38, CBX3, ACTG1, ABCF2, CLEC2B, XRN2, DUSP1, TSPAN9, ABI3, OS9, GMFG, GABARAPL2, EMP3, ANXA1, TM2D3, PHACTR1, PLOD3, SPINK1, DNAJB11, RDH5, DSP, PAK1, ABCC3, RAB7A, CCNL2, SEC62, GDF15, LIMS1, PDCD4, RCN1, ARRDC1, DUSP5, ATP2B4, GPR4, SEC14L1, COL6A1, PPP1R15A, MED10, PRKG1, MYH10, TMEM204, TMCO1, SDC4, TENT4A, PLXNA2, GPI, TEK, VAT1, FZD4, PNRC1, IRF1, TNFRSF1A, SLC39A5, FAM110B, EPM2A, ZNF521, TNFAIP2, NPDC1, CYB5R3, FHOD1, LMO2, CLEC3B, TWF2, GIMAP1, SPARCL1, PTPRN2, CAMK2N1, PPP2R1A, SERINC1, DCUN1D3, SDK2, EPC2, SYPL1, CNRIP1, GRK5, GOLGB1, GCNT3, ENG, ZXDB, RBM42, SLC30A9, WSCD1, LIMCH1, RIPK4, PTAFR, POMP, ABCB1, MPV17, UBE2E2, ELP2, RSU1, INTS6, LAMB1, LUZP1, WBP11, MCTP1, DBNDD2, SPRY1, BGN, ADCY4, LAPTM5, NOP53, RAD50, CD24, DAD1, CLDN14, TM4SF18, POLR2J, JUNB, DHRS7B, TMTC1, COL15A1, WNT5A, ITGAV, SNX18, HOXA10, OCIAD1, CHD2, NPC2, LAP3, ZNF385D, RNF10, GIMAP7, NARF, PROCR, SLC7A8, ARIH1, STAU1, PLVAP, VASH1, PREX2, MAP4K4, SAMHD1, CTNNB1, PINK1, ATOH1, FAM174A, MKLN1, RASD1, ITM2A, FLNA, LGALS9B, TIMP2, CC2D2B, TPD52L1, GNAI2, LCP2, AKAP1, CSRP1, SMAD5, MSRB3, ATG3, MYOM1, SERPINE2, CALHM2, ADAMTS9, FABP5, COL6A6, CNOT6L, ETS1, PLK2, GRAP, PROS1, DGKA, ASXL1, TMPRSS2, PLBD1, PPP2R2A, STOML2, MAP1LC3A, CD63, CTNNBL1, TMEM222, FAM3D, FMNL3, LAMA4, TMUB2, MAT2B, MGAT1, ST6GAL1, ELF3, FGFR1, ANO2, CNP, HBP1, TPM1, NRN1, PLEKHJ1, YPEL5, UBXN8, TM4SF1, ADAMTS1, UFD1, RBP1, LIN28A, ARHGEF7, TMEM170A, LEKR1, HOXD8, SRSF3, BIRC6, ME1, DDIT4, TWSG1, PLCE1, VPS25, GRN, PLXND1, TGFB1I1, ABCD4, MACF1, EXOC1, TMEM69, CSNK1A1, ASAP1, TUBA1A, CCNL1, ID3, JUP, RAE1, HDHD2, TMCO6, IGBP1, CNOT2, HOOK2, HLA-C, CIMAP1C, HMGCS1, THY1, STX10, GPX2, CLDN5, PARP9, FMN2, LMCD1, PDGFB, CNBP, ODC1, SCRN2, HLA-DMA, GJA1, CBFB, PLEKHO1, VASN, TNFRSF1B, MMAB, ENY2, CERS2, SHISA5, PLCXD2, HLA-A, KCNK5, EGR1, TUBB, H2BC15, TMEM51, LOXL2, CX3CL1, TMBIM6, TMEM205, PKP3, ARFGAP2, FNDC4, PTPN14, ENPP2, TFG, USP34, RAPGEF4, IL18BP, HSP90AA1, ANAPC5, TCOF1, DNAJB14, MYL6, LIPA, PNRC2, ELMO1, NES, STC2, MUC12, KLC2, PSAP, LY6E, ITGB4, PEX11B, IER2, HYCC1, SLC5A6, MED27, CD247, GDE1, SNX11, ADNP, YWHAB, OAF, MSI2, ICAM2, FASTKD2, ID2, MOGAT2, SULF2, GSDMA, CAVIN1, SLC10A6, RNF4, EIF4A2, COX5B, AQP1, ANXA4, NFKBIZ, MFNG, TSG101, EMCN, CEP57L1, AGPAT2, SASH1, KLF10, SRP19, NFAT5, GNB1, ZNF423, CFD, SNX3, CAST, DCTN2, DNAJC7, SLC44A4, DDIT3, TIMP3, TRIB2, EAPP, KIF4A, TNNI2, SLC39A13, RABGEF1, RRAGA, H4C3, CREM, CSNK1D, NELFE, ENO1, SYTL2, EIF4EBP1, DEGS1, WDR75, SMAD1, MNT, ACOT7, MANBA, PLEKHA5, MESD, RHOC, MRPL43, NTAN1, AKR7A3, ACSS2, APBB2, CYYR1, LGALS9, HLA-DQB1, GNB4, FYN, GPA33, MCL1, APOL3, MNAT1, CRBN, ANXA2, PCK1, ONECUT2, SLC17A7, COL6A2, NRG1, PHLDA2, NAP1L1, EPB41L2, DDHD1, HCLS1, ERG, ARG2, CTSS, KRT17, SLBP, SFPQ, SHROOM3, LXN, ALAS1, NFATC2, WEE1, CYP3A5, HSPB1, DAB2, ITSN2, SPP1, SOCS3, EIF4E, GABPB1, RECQL5, ITFG1, BTG2, MFF, ZNF3, IFITM1, RRBP1, LAYN, HSPA4, ODF2L, FGD5, SDCBP2, RPL7L1, TMEM218, SRGN, PPP1R13L, TSC22D2, LDLRAD3, LY6G6D, URM1, MYADM, RPL19, TJP1, ITPR1, F2RL3, TSPAN18, ROBO4, TAF5, MAP1B, LENG8, RSRC1, ATP1B3, MST1, DLG3, RFWD3, YIPF5, F10, CARHSP1, ETS2, TNFRSF10B, FZD1, DNLZ, UAP1, CLTB, SELENBP1, NDUFB5, NOL7, TRA2B, DCAF6, SRP54, S100A3, RAB10, ZYX, ZFP36L2, UBXN1, SERPINE1, MYL9, ENSA, ACTN1, CYRIB, ELK3, ZNF646, JAG2, SLC12A2, A2M, RNASE1, RNF13, WAC, DCTN3, PMP22, RPH3A, IFITM3, NAPA, ARHGAP23, RGMB, HSPG2, UBA3, ATF7, TLL1, GIMAP5, GLUL, LAMB2, MGAT4A, RBPMS, RIN2, SH3BGRL, IGSF6, TRIOBP, TNFSF10, CDH17, B3GNT6, RAPGEF5, CAPZA2, MARCKSL1, CHKA, CHST11, ESAM, SEC22B, PSTPIP2, IQGAP1, MRPL27, TIPARP, RDH13, TMEM165, CKMT1A, LMO7, LAPTM4A, ERGIC2, ADM, CTNNA1, FBXL14, CACNA1F, RAMP2, CDHR2, GJB3, RBM17, PPIL3, IL24, PRSS23, GNGT1, CA6, SPDEF, CFI, DLL4, DNM3, ANXA5, ZNF22, GRAMD1B, TMSB4X, RBM3, EIF3D, BLOC1S1, BCKDHB, CHIC2, UQCRC2, FEZ2, LEPROT, PAK6, FAT1, H4C1, CXCL2, CUX1, PDLIM7, SLC35D3, SIN3A, CD82, ABCC5, HLA-B, GPR35, TAOK2, SLC25A17, C1QTNF1, NCDN, RALY, GPX3, IL33, ACOT9, MYO10, AKAP9, TGIF1, PDCD6, EMP1, FCN3, TP53I3, ZBED1, ARL2BP, CALD1, CFLAR, TGDS, HNRNPA1, USP2, GCSH, NPM3, INSIG2, FIS1, HAPLN3, EIF4A3, MYO1E, FAM13A, PRPSAP2, CDC42EP3, CYP2W1, HNRNPF, FBP1, UGT2B7, THBS1, GALNT3, RNASE4, NLRP1, AK4, BCAS1, MRPL14, NCK2, COPS5, RNF43, S100A6, NAE1, RAB11A, ALDOC, ZDHHC8, MECOM, DDX3X, NAV1, HES1, ARHGAP28, CACHD1, CD81, GLRX3, THBD, AIP, ARID5B, IL13RA1, MALL, DYSF, GDF9, HNRNPH3, FADS1, ARHGAP29, YIPF1, RGS16, S100A14, LEMD1, KCNN3, CAV1, KLF6, H3C1, ACADVL, MSN, MYL12B, PAG1, FABP1, STAT6, RAMP3, SDF2, DNAJC18, ITPRID2, SUZ12
Column: Table6.xlsx-CMS1-Table_S6_Key_regulators_of_normal_cells_and_four_molecular_subtypes
Caption: Click here for additional data file

Paper: PMC8669944 (part 1 of 4)
